Paper: PMC10201890
Gene lists read by software from the paper's tables and supplementary files (Rummagene). Names were converted to human gene symbols, whatever the organism studied; row order is not kept.

Column: mmc1.docx-1-Gene_name
Genes (59): AFDN, ANAPC1, ARHGAP5, ATF2, BAX, CALR, CANX, CASP3, CDC16, CDC23, CDC26, CDK2, CREB1, CRK, CRTC1, CRTC2, CTNND1, CXADR, DAB2IP, DNM1L, EIF4G1, EIF4G3, ERBB2, FLNB, FLNC, HSP90AB1, HSP90B1, HSPB1, IRAK1, JUN, JUND, MAPK1, MAPT, MET, MYL12A, NCK1, NCK2, NF1, OCLN, PAK1, PAK2, PAK4, PGAM5, PRKCA, PTK2, PXN, RANBP1, RB1, ROCK1, RPS6KA1, RPS6KA4, SLC2A1, STAT1, STK4, STMN1, TLN1, TRRAP, VASP, XPO1
